Paper: PMC11638898
Source: Rummagene, which extracts columns of genes from supplementary tables. Genes are given as human symbols even where the study used another organism, and not in the table's order.

Column: Supplementary_Data2.xlsx-Sheet1-Table_SI_Summary_of_52_recognized_pyroptosis-associated_genes
Genes (52): PYCARD, CHMP2B, CASP6, CHMP4B, PRKACA, GPX4, NLRP1, CASP9, IRF2, CASP1, CASP8, CHMP6, CASP3, HMGB1, NLRP2, GSDME, ELANE, BAK1, TNF, CHMP7, GZMB, CHMP3, IL18, NLRC4, TP53, IL1B, CASP5, SCAF11, PLCG1, NOD2, NLRP6, TP63, GSDMC, AIM2, GSDMD, CHMP4C, CHMP4A, BAX, CASP4, GSDMB, GSDMA, NOD1, NLRP7, PJVK, IRF1, IL6, CHMP2A, NLRP3, GZMA, TIRAP, IL1A, CYCS

Column: Supplementary_Data4.xlsx-Sheet1-Table_SIII_Primer_sequences_used_in_reverse_transcription-quantitative_PCR; Supplementary_Data8.xlsx-Sheet1-Table_SVII_PRGs_with_statistical_significance
Genes (7): CASP1, CASP6, CYCS, NLRP1, CASP3, IRF1, GZMB

Column: Supplementary_Data6.xlsx-Sheet1-Table_SV_Prognostic_values_of_the_PRGs_in_patients_with_colorectal_cancer
Genes (47): AIM2, TP63, CASP3, IL18, GSDMC, TIRAP, CASP6, GZMA, NOD2, GPX4, NLRP7, IL6, NLRC4, NLRP3, GSDMD, NOD1, IL1A, GZMB, TP53, NLRP2, CASP8, CASP1, PRKACA, NLRP6, CYCS, CHMP2B, HMGB1, CASP4, TNF, CASP9, CHMP4C, PYCARD, GSDMB, CASP5, IL1B, CHMP7, CHMP2A, BAK1, IRF2, PLCG1, BAX, CHMP6, IRF1, SCAF11, ELANE, CHMP4B, NLRP1

Column: Supplementary_Data7.xlsx-Sheet1-Table_SVI_Spearman_correlation_analysis_of_PRGs
Genes (43): CHMP6, GSDMC, ELANE, IL18, CASP4, GSDMB, PYCARD, CYCS, NLRP1, CASP1, TP63, CASP3, NLRP6, CHMP4C, IL1B, PLCG1, CHMP4B, GPX4, IL1A, PRKACA, BAK1, IRF1, NOD2, AIM2, NLRP3, NLRC4, BAX, GZMB, TP53, CASP6, CASP9, HMGB1, NOD1, IRF2, CHMP2B, CASP5, NLRP7, CHMP2A, IL6, TNF, CASP8, GSDMD, CHMP7

Column: Supplementary_Data7.xlsx-Sheet1-Unnamed_1
Genes (46): HMGB1, CHMP2B, CASP5, IRF2, IRF1, GZMA, NLRP3, TIRAP, PRKACA, CASP1, IL6, GSDMC, GZMB, TP63, NOD2, CHMP4B, IL18, BAX, NLRP7, CHMP2A, GPX4, ELANE, CASP8, NLRP6, NOD1, CASP4, PLCG1, NLRC4, TP53, IL1B, GSDMB, CASP9, TNF, CHMP7, CHMP6, NLRP2, CASP3, CYCS, IL1A, CASP6, SCAF11, PYCARD, AIM2, NLRP1, GSDMD, CHMP4C

Column: Supplementary_Data9.xlsx-Sheet1-Table_SVIII_76_DEGs_of_clusters_A_and_B
Genes (72): CXCL13, HLA-DRA, SLAMF8, SLAMF7, CCL18, TNFSF13B, BCL2A1, GBP5, IFITM1, MLPH, LAG3, UBE2L6, FCER1G, SLITRK6, IL2RB, CXCL11, ERP27, PRF1, CD2, PLA2G7, CAPN8, IDO1, IRF1, HLA-DMA, CTSE, MMP3, GZMA, LEFTY1, MMP12, CD3D, TCN1, HLA-DMB, STAT1, SPINK4, VSIG2, CXCL10, BATF2, GNLY, C1QC, C1QA, CCL4, MUC2, CKMT2, C1QB, LY6E, HLA-DQA1, GZMH, REG4, ACP5, HLA-DPA1, PSMB9, IFIT3, MMP1, AIM2, NKG7, FPR3, POU2AF3, CASP1, GBP1, TFF1, HLA-DQB1, CD8A, FCGBP, CCL5, GBP4, CCL8, CEL, EPSTI1, TAP1, GZMB, CXCL9, TFF3

Column: Supplementary_Data10.xlsx-Sheet1-Table_SIX_Survival_significance_of_the_DEGs
Genes (8): MMP12, MMP3, CASP1, CXCL11, SPINK4, GZMB, CXCL10, CKMT2
